Paper: PMC11947867
Source: Rummagene, which extracts columns of genes from supplementary tables. Genes are given as human symbols even where the study used another organism, and not in the table's order.

Column: Supplementary_Data2.pdf-0-Term
Genes (34): ATP6AP2 CALU CIAO2A CLEC2B CYP4F12 EIF5AL1 ERLIN1 GASK1B GCA GLB1 GTF2A2 KLF6 LPCAT2 LRIF1 LTV1 LYPLAL1 NIPSNAP3A OTUD4 PIGK PRCP PTPN22 PUS7L RAB35 RAP1B SCML1 SHCBP1 STK17A TASL TMEM106B UCHL1 VAMP4 ZBED11 ZBED8L ZNF718

Column: Supplementary_Data2.pdf-1-Unnamed_0
Genes (34): APOB AZGP1 BPNT2 BTG2 BTN3A2 CA3 CCDC3 CDKN1A CETN3 CSRNP1 CXCL10 DUSP1 EGR1 ERAP2 ERRFI1 FAM177A1 GLIPR1 H4C3 LOC102724428 LOX MSL3B MSMO1 NIPSNAP3B NMRK1 NSA2 PECAM1 PFKFB3 PYROXD1 RASGRP3 RRM2 SUCNR1 TIPARP ZBED8 ZNF845

Column: Supplementary_Data2.pdf-2-Unnamed_0
Genes (41): ALCAM AREG ATF3 CCN1 CXCL2 EGFL6 EIF1AY FCER1G FOS FOSB FRZB GPAT3 GPLD1 HBB HLA-DQA1 HLA-DRB1 HLA-DRB5 JUN KLF4 KRT19 LBP LIPA MYC NR4A1 OGN PDLIM3 RGS18 SIM1 SLC2A3 SNX10 SOCS3 SPAG17 TAS2R43 TUBB1 TXN USP9Y UTY ZFP36 ZFY ZNF117 ZNF814

Column: Supplementary_Data2.pdf-3-Unnamed_0
Genes (22): ADAMTS1 BNC1 CD69 CHI3L1 DDX3Y DSC3 FASN HBA2 IL6 JUNB KDM5D LYZ NFKBIZ PKHD1L1 PLA2G7 PPBP PTGS2 RANBP3L SLPI SPP1 SULF1 TNMD

Column: Supplementary_Data2.pdf-6-Term
Genes (9): ATF3 CDKN1A IL6 JUN NR4A1 PTGS2 RRM2 TXN ZFP36

Column: Supplementary_Data2.pdf-9-Term
Genes (38): AADAC ACACA ACLY ACP5 ALDOC ANXA3 APOB APOC1 AQP4 ARPC3 ATP1A2 ATP1B1 ATP1B3 AZGP1 B4GALT6 C1QTNF9 C6 CA3 CAB39L CASQ2 CCL19 CCL4 CCND2 CD24 CD248 CFH CHI3L2 CHL1 CIDEA CP CPA3 CPXM1 CTSH CTSS CXCL10 CXCL14 CXCR1 CYBB

Column: Supplementary_Data2.pdf-10-Unnamed_0
Genes (34): DDX3Y DHRS9 ELOVL6 ERAP2 EVI2B FASN FCER1G FCGR2A FCGR3B FKBP5 FMO2 FMO3 FN1 FRZB GLIPR1 GPAT3 GPR34 GSTM1 GSTM3 GSTM5 GSTT1 HLA-DQB1 HLA-DRB1 HLA-DRB5 IDO1 IFI44 IFI44L IGSF6 IL33 IL7R ITGB2 JCHAIN KDM5D LCP1

Column: Supplementary_Data2.pdf-11-Unnamed_0
Genes (29): LHCGR LOC102723407 LOX LY86 LYZ MAL2 MEDAG MFAP5 MNDA MS4A4A MS4A6E MSL3B MSR1 MXRA5 MYOC NAIP NCEH1 NECAB1 NSA2 OCLN OR10H1 OR14C36 OR1D4 PCK1 PCLO PDE11A PDE8B PDGFD PFKFB3

Column: Supplementary_Data2.pdf-12-Unnamed_0
Genes (30): PLA2G7 POSTN RGS7BP RPS28 RPS4Y1 RPS4Y2 RSPO3 S100A8 S100B SAA1 SAA2 SAA2-SAA4 SFRP2 SFRP4 SLC19A3 SLC2A5 SNX10 SPP1 SPX STMN2 STOX1 SUCNR1 SUPT20HL1 TAS2R43 TC2N THBS1 THBS4 TNC TRDN TXN

Column: Supplementary_Data2.pdf-13-Unnamed_0
Genes (33): ADA2 ADAMTS4 ALCAM ANK2 AREG ATF3 C1GALT1 CCDC3 CCL13 CCL18 CCL2 CCL8 CCN1 CCN2 CCNL1 CD52 CD69 CDKN1A CHI3L1 CHIT1 CRHBP CSRNP1 CXCL2 CXCR2 CYTIP DDIT3 DDIT4 DEFB132 DUSP1 USP9Y UTY VNN2 ZNF117

Column: Supplementary_Data2.pdf-14-Unnamed_0
Genes (35): CIAO2A EGR2 EIF1AY ERRFI1 FAM177A1 FCGBP FNDC1 FOS FOSB GCA GLDN GPC4 GPR183 GPRC5A GTF2A2 H4C3 HAS2 HBA2 HBB HBEGF HLA-DQA1 HSD17B13 IER2 IFI30 IL6 ITGAX JUN JUNB KLF4 LAPTM5 LBP LIPA LOC102724428 LRRC70 ZBED11

Column: Supplementary_Data2.pdf-15-Unnamed_0
Genes (32): LYVE1 MAMDC2 MCL1 MMP7 MMP9 MT1A MT1M MYC NAMPT NDUFB6 NFIL3 NFKBIZ NIPSNAP3B NMRK1 NR4A1 NR4A2 NR4A3 PCDHB4 PDLIM3 PF4 PI16 PNPLA3 PPBP PSMB8 PTGS2 PTPN22 RAB35 RAP1B RASGEF1B RBP4 RGS1 RGS18

Column: Supplementary_Data2.pdf-16-Unnamed_0
Genes (22): RNF122 SCIN SDS SELE SERPINE1 SIM1 SLAMF7 SLC2A14 SLC2A3 SOCS3 STEAP4 TAS2R45 THRSP TIPARP TRIB1 TUBB1 VCAN ZBED8 ZFP36 ZNF718 ZNF814 ZNF98

Column: Supplementary_Data2.pdf-17-Term
Genes (8): ATF3 CDKN1A EGR1 IL6 JUN NR4A1 PTGS2 ZFP36
